Source: Rummagene, which extracts columns of genes from supplementary tables. Genes are given as human symbols even where the study used another organism, and not in the table's order.

Genes (20): CCKAR CD44 DRD5 GRIN2C GRIN3A HRH1 HTR3E ICAM1 PCDH15 PCDHA2 PCDHA5 PCDHB10 PCDHB11 PCDHB12 PCDHB13 PCDHB14 PCDHB15 PCDHB6 SEMA5B VIPR1
Column: 12862_2016_Article_652.nxml--Protein
Caption: the plasma membrane, according to Gene Ontology [35]. Among 329 proteins in this set, **1**  Proteins on the surface of central nervous system cells that have accumulated the highest number of amino acid substitutions on the human lineagePCDHB11ICAM1HTR3EHRH1DRD5PCDHB13GLRA4HOME3PCDHB6VIPR1CCKARPCDHB12OXYRGRIN3APCDHB10SEMA5BPCDHA5PCDHB14GRIN2CPCDHA2CD44PCDHB15PCDH15

Paper: PMC4828864
